Paper: PMC9259182
Gene lists read by software from the paper's tables and supplementary files (Rummagene). Names were converted to human gene symbols, whatever the organism studied; row order is not kept.

Column: medi-101-e29829-s002.xlsx-Sheet1-target
Genes (1928): A2M, A2ML1, AARS2, ABCA1, ABCA12, ABCA3, ABCA4, ABCA7, ABCB1, ABCB11, ABCB4, ABCB7, ABCC1, ABCC2, ABCC6, ABCC8, ABCC9, ABCD1, ABCD4, ABCG1, ABCG2, ABCG5, ABCG8, ABHD5, ABL1, ABO, ACAN, ACE, ACE2, ACHE, ACKR1, ACP1, ACP5, ACTA1, ACTA2, ACTB, ACTC1, ACTG1, ACTN1, ACTN2, ACVR1, ACVRL1, ADA, ADA2, ADAM10, ADAM17, ADAMTS1, ADAMTS13, ADAMTS4, ADAMTS7, ADAMTSL1, ADAR, ADCY10, ADCY5, ADCYAP1, ADD1, ADH1B, ADH1C, ADIPOQ, ADIPOR1, ADIPOR2, ADK, ADM, ADORA1, ADORA2A, ADRA1A, ADRA2B, ADRB1, ADRB2, ADRB3, ADSL, ADTRP, AGER, AGGF1, AGK, AGL, AGPAT2, AGRN, AGT, AGTR1, AGTR2, AHDC1, AHR, AHSG, AHSP, AIF1, AIFM1, AIMP1, AIP, AKR1B1, AKT1, AKT2, AKT3, ALB, ALDH1A2, ALDH2, ALDH7A1, ALK, ALMS1, ALOX15, ALOX5, ALOX5AP, ALPL, ALPP, AMH, AMPD1, ANG, ANGPT1, ANGPT2, ANGPTL3, ANGPTL4, ANK2, ANKH, ANKLE2, ANKRD1, ANKRD11, ANKRD26, ANKS1A, ANKS6, ANO5, ANPEP, ANTXR1, ANXA11, ANXA2, ANXA5, AOC3, AP3B1, APBB1, APC, APCS, APLN, APLNR, APOA1, APOA2, APOA4, APOA5, APOB, APOC1, APOC2, APOC3, APOC4, APOD, APOE, APOH, APOL1, APP, AQP1, AQP4, AR, ARF1, ARG1, ARHGAP31, ARHGAP9, ARID1B, ARL13B, ARL3, ARMS2, ARNT, ARSA, ARSB, ARSJ, ASCL1, ASPA, ASPN, ATG16L1, ATM, ATN1, ATP1A1, ATP1A2, ATP1B1, ATP2A1, ATP2A2, ATP2B1, ATP6AP2, ATP6V0A2, ATP7A, ATP7B, ATRIP, ATXN1, ATXN2, ATXN3, AVP, AVPR2, AXL, B2M, B9D2, BACH2, BAG3, BANF1, BAX, BAZ1B, BBS1, BBS10, BBS12, BBS2, BBS4, BBS5, BBS7, BBS9, BCHE, BCL11B, BCL2, BCL2L1, BCR, BCS1L, BDKRB1, BDKRB2, BDNF, BECN1, BGLAP, BGN, BIRC5, BLK, BLM, BLTP1, BMP1, BMP2, BMP4, BMP6, BMP7, BMPER, BMPR1A, BMPR1B, BMPR2, BNC2, BPI, BRAF, BRCA1, BRCA2, BRCC3, BRF1, BRIP1, BSCL2, BSG, BSND, BTD, BTK, BTNL2, C1R, C1S, C2, C3, C4A, C4B, C5, C9orf72, CACNA1C, CACNA1D, CACNA1E, CACNA1H, CACNA1S, CACNA2D1, CACNB2, CALCA, CALCB, CALCRL, CALM1, CALR, CAMK2A, CAMTA1, CAPN1, CAPN10, CAPN3, CARD14, CARD8, CARD9, CASP1, CASP3, CASP8, CASP9, CASQ2, CASR, CAT, CAV1, CAV3, CBL, CBS, CCDC39, CCDC40, CCK, CCL11, CCL17, CCL18, CCL2, CCL3, CCL4, CCL5, CCM2, CCN2, CCND1, CCR1, CCR2, CCR3, CCR4, CCR5, CCR7, CCT7, CD14, CD163, CD209, CD244, CD27, CD274, CD28, CD34, CD36, CD38, CD4, CD40, CD40LG, CD44, CD46, CD55, CD59, CD68, CD69, CD79A, CD80, CD86, CD8A, CDC42, CDH1, CDH13, CDH2, CDH23, CDH5, CDK5, CDK8, CDKN1A, CDKN1B, CDKN1C, CDKN2A, CDKN2B, CDKN3, CDON, CELA2A, CELSR2, CEP120, CEP164, CEP19, CEP290, CEP85L, CERS1, CETP, CFAP298, CFB, CFC1, CFH, CFHR2, CFI, CFP, CFTR, CHAT, CHD2, CHD7, CHGA, CHI3L1, CHIT1, CHKA, CHRNA3, CHST3, CHUK, CIITA, CILP, CITED2, CKB, CKM, CLCN1, CLCN2, CLCN5, CLCN6, CLCN7, CLEC7A, CLIP2, CLN3, CLTC, CLU, CMA1, CNNM2, CNR1, CNTF, CNTNAP2, COG2, COL11A2, COL12A1, COL18A1, COL1A1, COL1A2, COL2A1, COL3A1, COL4A1, COL4A2, COL4A4, COL5A1, COL5A2, COL6A1, COL6A2, COL6A3, COL7A1, COLGALT1, COLQ, COMP, COMT, COQ2, COQ8B, CORIN, COX10, COX15, COX4I1, COX5A, COX6B1, CP, CPB2, CPLANE1, CPS1, CPT2, CR1, CRAT, CREB1, CREBBP, CRELD1, CRH, CRP, CRYAA, CRYAB, CS, CSF1, CSF1R, CSF2, CSF3, CSNK2A1, CSRP3, CST3, CSTB, CTC1, CTCF, CTF1, CTH, CTLA4, CTNNA1, CTNNA3, CTNNB1, CTNS, CTSA, CTSB, CTSD, CTSF, CTSG, CTSH, CTSK, CTSL, CUBN, CUX2, CX3CL1, CX3CR1, CXCL1, CXCL10, CXCL12, CXCL13, CXCL8, CXCL9, CXCR1, CXCR2, CXCR3, CXCR4, CYBA, CYBB, CYBC1, CYCS, CYGB, CYP11B1, CYP11B2, CYP17A1, CYP19A1, CYP1A1, CYP1B1, CYP21A2, CYP24A1, CYP27A1, CYP27B1, CYP2C19, CYP2C9, CYP2D6, CYP2E1, CYP2J2, CYP3A4, CYP3A5, CYP4F2, CYP7A1, DAG1, DBH, DCAF8, DCN, DDAH1, DDAH2, DDIT3, DES, DHCR24, DHCR7, DHFR, DICER1, DKK1, DLD, DLG4, DLK1, DLL4, DMD, DMPK, DNAAF1, DNAAF11, DNAAF2, DNAAF4, DNAH1, DNAH11, DNAH5, DNAH8, DNAH9, DNAI1, DNAI2, DNAJC13, DNAL1, DNASE1, DNM2, DNMT1, DNMT3A, DOCK6, DOCK7, DPP4, DPYD, DRC2, DRD1, DRD2, DRP2, DSC2, DSCAM, DSG1, DSG2, DSP, DTNBP1, DUOX2, DYM, DYNC2H1, DYNC2LI1, DYRK1A, DYRK1B, DZIP1L, ECE1, ECM1, EDN1, EDN2, EDN3, EDNRA, EDNRB, EFEMP1, EFEMP2, EFNB2, EGF, EGFR, EGR1, EIF2AK2, EIF2AK3, EIF2B2, EIF2B4, ELANE, ELN, EMD, ENG, ENO1, ENO2, ENPP1, ENTPD1, EP300, EPAS1, EPHB4, EPHX1, EPHX2, EPO, EPOR, EPRS1, EPX, ERBB2, ERBB3, ERBB4, ERCC1, ERCC2, ERCC3, ERCC4, ERCC6, ERCC8, ERG, ESR1, ESR2, ETS1, ETV6, EVC2, EXOSC3, EXT2, EYA4, EZH2, EZR, F10, F11, F12, F13A1, F2, F2R, F2RL1, F3, F5, F7, F8, F9, FABP2, FABP3, FABP4, FADD, FADS1, FADS2, FAM13A, FAM20C, FANCA, FANCB, FANCC, FANCD2, FANCE, FANCG, FANCI, FANCL, FANCM, FAS, FASLG, FAT4, FBLN5, FBN1, FBN2, FBXO7, FCGR2A, FCGR2B, FCGR3A, FCGR3B, FGA, FGB, FGF1, FGF10, FGF2, FGF23, FGF4, FGF7, FGFR1, FGFR2, FGFR3, FGFR4, FGG, FHIT, FHL1, FIG4, FKBP10, FKRP, FKTN, FLCN, FLI1, FLNA, FLNB, FLNC, FLT1, FLT4, FMR1, FN1, FOLH1, FOS, FOXC1, FOXC2, FOXE3, FOXF1, FOXH1, FOXO1, FOXO3, FOXP1, FOXP3, FOXRED1, FRZB, FTH1, FTL, FTO, FUCA1, FURIN, FUT2, FXN, G6PC1, G6PD, GAA, GABRA1, GAL, GALNS, GALNT3, GAPDH, GAS6, GAST, GATA1, GATA2, GATA3, GATA4, GATA5, GATA6, GATAD1, GATAD2B, GBE1, GC, GCG, GCH1, GCK, GCKR, GCLC, GCLM, GDF1, GDF15, GDF2, GDNF, GFAP, GGCX, GGT1, GH1, GHR, GHRL, GHSR, GIGYF2, GJA1, GJA4, GJA5, GJC2, GLA, GLB1, GLI2, GLRB, GLS, GMPPB, GNA11, GNAQ, GNAS, GNB3, GNE, GNPTAB, GNRH1, GNS, GOSR2, GP1BA, GP1BB, GP6, GPC3, GPC4, GPC6, GPR35, GPT, GPX1, GPX3, GREM1, GRIA1, GRIA2, GRIN1, GRK2, GRN, GRP, GSK3A, GSK3B, GSN, GSR, GSS, GSTM1, GSTP1, GSTT1, GTF2I, GTF2IRD1, GUCY1A1, GUSB, GYG1, GYPA, GYS1, GZMB, H2AC18, HABP2, HADH, HADHA, HADHB, HAMP, HAND2, HAVCR1, HBA1, HBA2, HBB, HBEGF, HBG2, HCN4, HCRT, HDAC2, HDAC4, HDAC6, HDAC9, HECTD4, HEY2, HFE, HGD, HGF, HGSNAT, HHIPL1, HIF1A, HIRA, HJV, HLA-A, HLA-B, HLA-C, HLA-DPB1, HLA-DQA1, HLA-DQB1, HLA-DRA, HLA-DRB1, HLA-DRB5, HLA-G, HMBS, HMCN1, HMGB1, HMGCR, HMOX1, HNF1A, HNF1B, HNF4A, HNRNPA1, HNRNPA2B1, HP, HPGD, HPS6, HRAS, HRH2, HS3ST1, HSD11B1, HSD11B2, HSD17B10, HSP90AA1, HSPA1A, HSPA1B, HSPA4, HSPA5, HSPA8, HSPB1, HSPB8, HSPD1, HSPG2, HTR1A, HTR1B, HTR2A, HTR2B, HTR3A, HTRA1, HTRA2, HTT, HYDIN, IAH1, IAPP, IBSP, ICAM1, ICOSLG, IDH2, IDO1, IDS, IDUA, IFIH1, IFNA1, IFNA2, IFNAR2, IFNB1, IFNG, IFNGR1, IFNGR2, IFT140, IFT172, IFT80, IFT88, IGF1, IGF1R, IGF2, IGF2R, IGFBP1, IGFBP2, IGFBP3, IGFBP7, IKBKB, IKBKG, IKZF1, IL10, IL11, IL12A, IL12B, IL12RB1, IL13, IL15, IL16, IL17A, IL17F, IL18, IL18BP, IL18RAP, IL1A, IL1B, IL1R1, IL1RAPL2, IL1RN, IL2, IL21, IL22, IL23A, IL23R, IL27, IL2RA, IL2RB, IL3, IL33, IL33R, IL37, IL4, IL4R, IL5, IL6, IL6R, IL6ST, IL7, IL7R, IL9, INS, INSL6, INSR, INVS, IQCB1, IRAK1, IRAK4, IRF1, IRF5, IRF8, IRGM, IRS1, IRS2, ISL1, ITGA2, ITGA2B, ITGA3, ITGA4, ITGA8, ITGAL, ITGAM, ITGAX, ITGB1, ITGB2, ITGB3, ITGB7, ITIH4, ITLN1, ITPKC, ITPR3, JAG1, JAK2, JCAD, JPH3, JUN, JUP, KALRN, KANSL1, KAT6B, KCNA1, KCNA10, KCNA2, KCNA3, KCNA4, KCNA5, KCNA6, KCNAB1, KCNAB2, KCNB1, KCNB2, KCNC1, KCNC2, KCNC3, KCNC4, KCND1, KCND2, KCND3, KCNE1, KCNE2, KCNE3, KCNE4, KCNE5, KCNF1, KCNG1, KCNG2, KCNG3, KCNG4, KCNH1, KCNH2, KCNH3, KCNH4, KCNH5, KCNH6, KCNH7, KCNH8, KCNJ1, KCNJ11, KCNJ13, KCNJ2, KCNJ5, KCNJ8, KCNMA1, KCNN2, KCNN4, KCNQ1, KCNQ2, KCNQ3, KCNQ4, KCNQ5, KCNS1, KCNS3, KCNV1, KCNV2, KDR, KIAA0586, KIF6, KIFBP, KIT, KITLG, KL, KLF4, KLF6, KLK1, KLK3, KLK6, KMT2A, KMT2B, KNG1, KRAS, KRIT1, KRT1, KRT18, KRT5, KRT8, LAMA2, LAMA3, LAMB1, LAMB2, LAMC2, LAMP1, LAMP2, LARGE1, LBP, LBR, LCAT, LCN2, LDB3, LDHA, LDLR, LDLRAP1, LEMD3, LEP, LEPR, LGALS2, LGALS3, LIFR, LIG4, LIMK1, LIPA, LIPC, LIPE, LIPG, LIPT1, LMNA, LMNB1, LMNB2, LMOD1, LOX, LOXL1, LPA, LPL, LRP1, LRP2, LRP5, LRP6, LRP8, LRRC37A2, LRRC56, LRRK2, LTA, LTBP1, LTBP2, LTBP3, LTBP4, LTF, LYZ, LZTR1, M6PR, MACROD2, MAGI2, MAN2B1, MAOA, MAOB, MAP1B, MAP2, MAP2K1, MAP2K2, MAP3K5, MAP3K7, MAPK1, MAPK10, MAPK14, MAPK3, MAPK8, MAPT, MARS1, MASP2, MAT2A, MAX, MB, MBL2, MBTPS2, MC2R, MC4R, MCTP2, MDM2, MECOM, MED13L, MED25, MEF2A, MEF2C, MEFV, MEGF8, MEN1, MERTK, MET, MFAP5, MFGE8, MFN2, MGAM, MGP, MIA3, MICA, MICB, MIF, MITF, MKKS, MKS1, MLX, MLXIPL, MMAB, MMACHC, MME, MMP1, MMP12, MMP13, MMP14, MMP19, MMP2, MMP21, MMP3, MMP7, MMP8, MMP9, MMUT, MORC2, MPO, MPV17, MRAS, MRE11, MRPS6, MSH2, MSR1, MST1, MSX1, MSX2, MT-ATP6, MT-CO1, MT-CO2, MT-CO3, MT-CYB, MT-ND1, MT-ND2, MT-ND3, MT-ND4, MT-ND5, MT-ND6, MTFMT, MTHFD1, MTHFD1L, MTHFR, MTM1, MTOR, MTR, MTRR, MTTP, MUC1, MUC16, MVK, MYB, MYBPC3, MYC, MYCN, MYD88, MYH11, MYH14, MYH6, MYH7, MYH9, MYL2, MYL3, MYLK, MYO1H, MYO7A, MYO9B, MYOC, MYOCD, MYOT, MYPN, MYRF, NADSYN1, NAGA, NAGLU, NAMPT, NAT2, NBAS, NBN, NCAM1, NCF1, NCF2, NCF4, NDE1, NDP, NDUFA1, NDUFA10, NDUFA12, NDUFA13, NDUFA6, NDUFAF2, NDUFAF3, NDUFAF5, NDUFAF6, NDUFAF8, NDUFB11, NDUFB3, NDUFB9, NDUFS1, NDUFS2, NDUFS3, NDUFS4, NDUFS6, NDUFS7, NDUFS8, NDUFV1, NDUFV2, NEB, NEDD4L, NEK8, NEK9, NEU1, NEXN, NF1, NF2, NFE2L2, NFIB, NFKB1, NFKB2, NFKBIA, NFKBIL1, NGF, NGFR, NHLRC1, NIPBL, NKX2-5, NKX2-6, NLRP1, NLRP12, NLRP3, NOD1, NOD2, NODAL, NOG, NOS1, NOS1AP, NOS2, NOS3, NOTCH1, NOTCH2, NOTCH3, NOTCH4, NOX1, NOX4, NPC1, NPC1L1, NPC2, NPEPPS, NPHP3, NPHS1, NPPA, NPPB, NPPC, NPR1, NPR2, NPR3, NPY, NQO1, NR1D1, NR1H2, NR1H3, NR1H4, NR2F2, NR3C1, NR3C2, NR4A2, NRAS, NRG1, NRP1, NRTN, NRXN1, NSD1, NT5E, NTF3, NTRK1, NTRK2, NTRK3, NTS, NUBPL, NUP107, NUP133, NXN, OCRL, ODAD2, ODAD3, ODC1, OFD1, OGG1, OLR1, OPA1, OPTN, ORAI1, OSM, OTC, OXT, P2RY12, PACS1, PAFAH1B1, PAH, PALB2, PALLD, PAPPA, PARK7, PARP1, PAX2, PAX6, PAX8, PCCB, PCDH15, PCNA, PCSK1, PCSK9, PDCD1, PDCD10, PDE3A, PDE4A, PDE4D, PDE5A, PDGFA, PDGFB, PDGFD, PDGFRA, PDGFRB, PDHA1, PDX1, PDYN, PECAM1, PEPD, PEX1, PEX10, PEX11B, PEX12, PEX13, PEX14, PEX16, PEX19, PEX2, PEX26, PEX3, PEX5, PEX6, PEX7, PF4, PFN1, PGF, PGM1, PGR, PHACTR1, PHB1, PHEX, PHKA2, PHKG2, PHOX2B, PHYH, PIGL, PIK3C2A, PIK3CA, PIK3CG, PIK3R1, PITX2, PKD1, PKD1L3, PKD2, PKD2L1, PKP2, PLA2G10, PLA2G2A, PLA2G4A, PLA2G6, PLA2G7, PLAT, PLAU, PLAUR, PLCB1, PLCE1, PLCG1, PLCG2, PLEC, PLG, PLN, PLPP3, PLTP, PLXND1, PMM2, PMS2, PNPLA2, PNPLA3, POGZ, POLG, POLG2, POLR1C, POMC, POMGNT1, POMT1, POMT2, PON1, PON2, PON3, POR, POSTN, POU5F1, PPARA, PPARD, PPARG, PPARGC1A, PPBP, PPIG, PPM1K, PPP1CB, PPP1R12A, PPP1R17, PPP3CA, PRDM16, PRDM6, PRDX1, PRF1, PRKACA, PRKAG2, PRKAR1A, PRKCA, PRKCB, PRKCD, PRKCE, PRKCG, PRKCH, PRKCI, PRKCQ, PRKCSH, PRKCZ, PRKG1, PRL, PRMT7, PROC, PROCR, PRODH, PROM1, PROS1, PRPF3, PRPF31, PRPF8, PRPS1, PRSS1, PSAP, PSEN1, PSEN2, PSMA6, PSMB8, PSMB9, PSMD12, PSRC1, PTCH1, PTEN, PTGDS, PTGIS, PTGS1, PTGS2, PTH, PTHLH, PTPA, PTPN1, PTPN11, PTPN2, PTPN22, PTPRC, PTX3, PYGL, PYGM, RAB23, RAB27A, RAB3GAP1, RAB8A, RAC1, RAC2, RAD51, RAD51C, RAF1, RAI1, RARRES2, RASA1, RASA2, RB1, RBCK1, RBM20, RBP4, RBPJ, RELA, REN, REST, RETN, RFC2, RGS5, RGS9, RHO, RHOA, RIGI, RIPK1, RIT1, RLBP1, RMND1, RNASE3, RNASEH2A, RNASEH2B, RNASEH2C, RNF213, RNLS, ROCK1, ROCK2, RPGR, RPGRIP1L, RPS19, RPS26, RPS27A, RRAS, RRM2B, RSPH3, RSPH4A, RSPH9, RTEL1, RTN4, RUNX1, RUNX2, RYR1, RYR2, S100A1, S100A12, S100A8, S100A9, S100B, SAA1, SAA4, SALL1, SAMHD1, SBF2, SCARB1, SCGB1A1, SCN1A, SCN3B, SCN5A, SCN9A, SCNN1A, SCNN1B, SCNN1G, SCO2, SDC1, SDCCAG8, SDHA, SDHB, SDHD, SEC63, SELE, SELENON, SELL, SELP, SELPLG, SEMA3A, SEMA3C, SEMA3D, SERPINA1, SERPINA3, SERPINC1, SERPIND1, SERPINE1, SERPINF1, SERPINF2, SERPING1, SERPINH1, SETBP1, SETD2, SF3B4, SFRP4, SFTPB, SFTPC, SFTPD, SGCA, SGCB, SGCD, SGSH, SH2B3, SH2D1A, SHANK3, SHBG, SHH, SHOC2, SIGLEC5, SIRT1, SKI, SKIC2, SLC10A2, SLC11A1, SLC12A3, SLC16A2, SLC17A5, SLC19A1, SLC19A3, SLC1A2, SLC20A2, SLC22A12, SLC22A4, SLC22A5, SLC25A24, SLC25A4, SLC26A1, SLC26A4, SLC29A3, SLC2A1, SLC2A10, SLC2A2, SLC2A3, SLC2A4, SLC2A9, SLC30A10, SLC30A8, SLC34A1, SLC34A3, SLC37A4, SLC39A8, SLC40A1, SLC4A1, SLC6A2, SLC6A4, SLC8A1, SLC9A1, SLCO1B1, SLPI, SMAD2, SMAD3, SMAD4, SMAD6, SMAD7, SMAD9, SMARCA4, SMARCAL1, SMC1A, SMPD1, SMTN, SOAT1, SOCS1, SOCS3, SOD1, SOD2, SOD3, SORL1, SORT1, SOS1, SOS2, SOST, SOX17, SOX6, SOX9, SP1, SPARC, SPATA7, SPECC1L, SPG7, SPP1, SQLE, SQSTM1, SRC, SREBF1, SREBF2, SRF, SRFBP1, SRSF2, SST, STAG3, STAP1, STAR, STAT1, STAT3, STAT5A, STAT5B, STAT6, STK11, STN1, STRA6, STX1A, SULT1A3, SUMF1, SURF1, SYK, SYNE1, SYP, TAB2, TAC1, TAF1, TAFAZZIN, TAGLN, TANGO2, TAP1, TARDBP, TBK1, TBL2, TBX1, TBX18, TBX2, TBX20, TBX21, TBX4, TBX5, TBXA2R, TCAP, TCF21, TCF7L2, TCIRG1, TCN2, TEK, TERT, TET2, TF, TFAM, TFAP2A, TFAP2B, TFEB, TFPI, TFR2, TG, TGFA, TGFB1, TGFB2, TGFB3, TGFBR1, TGFBR2, TGFBR3, TGIF1, TGM2, TH, THBD, THBS1, THBS2, THBS4, THPO, THSD1, TIMP1, TIMP2, TIMP3, TJP2, TK2, TKT, TLL1, TLR1, TLR2, TLR3, TLR4, TLR5, TLR6, TLR7, TLR8, TLR9, TMEM106B, TMEM126B, TMEM216, TMEM231, TMEM43, TMEM67, TMPO, TMPPE, TMSB4X, TNC, TNF, TNFAIP3, TNFRSF10A, TNFRSF11A, TNFRSF11B, TNFRSF1A, TNFRSF1B, TNFRSF4, TNFRSF8, TNFSF10, TNFSF11, TNFSF12, TNFSF15, TNFSF4, TNNI3, TNNI3K, TNNT1, TNNT2, TNXB, TOMM40, TOR1A, TP53, TPH1, TPM1, TPM2, TPM3, TPO, TRAF3IP2, TRAF6, TREX1, TRIB1, TRIM2, TRPC3, TRPM3, TRPM4, TRPM7, TRPS1, TRPV1, TRPV4, TSC1, TSC2, TSFM, TSHR, TSLP, TSPO, TTN, TTR, TUBA4A, TUBB, TUBB4A, TULP1, TWIST1, TWNK, TXN, TXNRD2, TYMP, TYR, TYROBP, U2AF1, UBC, UBE2L3, UBE3B, UCP1, UCP2, UCP3, UFD1, UGCG, UGT1A1, UMOD, UNC5C, UROS, USF1, USP8, USP9X, UTS2, VAC14, VANGL2, VCAM1, VCAN, VCL, VCP, VDR, VEGFA, VEGFC, VHL, VIM, VIP, VKORC1, VLDLR, VPS13A, VPS13C, VPS33A, VRK1, VTN, VWF, WARS1, WASHC5, WDR12, WDR35, WFS1, WNT1, WNT3, WRN, WT1, WWOX, XDH, XIAP, XK, XRCC1, XRCC2, XYLT1, XYLT2, YAP1, YARS2, YWHAQ, YY1, YY1AP1, ZBTB20, ZC3HC1, ZEB2, ZFAT, ZFHX3, ZFPM2, ZIC3, ZMPSTE24, ZNF687

Column: medi-101-e29829-s004.xlsx-Sheet1-name; medi-101-e29829-s004.xlsx-Sheet1-shared_name
Genes (34): AKT1, APOA2, APOB, APP, C3, CASP8, CTNNB1, EDN1, EGFR, ESR1, FGF23, FOS, IGF1, IL13, IL4, IL6, INS, JUN, MAPK1, MAPK3, MAPK8, MMP9, MYC, NFKB1, NOS3, PPARA, PRKCA, PRKCB, PTGS2, RB1, RELA, STAT3, TNF, TP53

Column: medi-101-e29829-s001.xlsx-Sheet1-Target
Genes (608): ABAT, ABCA1, ABCC1, ABCC4, ABCG2, ABHD6, ACACA, ACAD8, ACADM, ACADS, ACHE, ACOX1, ACP3, ACY1, ACY3, ADAM17, ADCY2, ADH1A, ADH1B, ADH1C, ADH4, ADH7, ADIPOQ, ADK, ADORA1, ADORA2A, ADORA2B, ADORA3, ADRA1A, ADRA1B, ADRA1D, ADRA2A, ADRA2B, ADRA2C, ADRB1, ADRB2, ADRB3, AGRN, AHR, AHSA1, AIFM1, AK5, AK9, AKR1C1, AKR1C3, AKT1, ALDH1A2, ALDH1A3, ALDH1B1, ALDH2, ALDH3B1, ALDH3B2, ALDH7A1, ALOX5, AMN, ANK3, ANKH, ANO9, ANXA1, AP3D1, APLP1, APOA2, APOB, APOE, APOH, APP, APRT, AQP8, AR, AREG, ARRB1, ARRB2, ARRDC3, ARX, ASCL1, ASPA, ATP1A1, ATP2B4, ATP5F1B, B4GALT1, BAD, BAX, BCHE, BCL2, BCL2L1, BIRC5, BRCA1, C1R, C3, CA2, CA7, CACNA1A, CACNA1B, CACNA1C, CACNA1D, CACNA1F, CACNA1G, CACNA1I, CACNA1S, CACNA2D1, CACNB1, CACNB2, CACNB3, CACNB4, CACNG1, CALB1, CALCA, CALCR, CALY, CASP3, CASP7, CASP8, CASP9, CAT, CAV1, CAV3, CCL2, CCNB1, CCND1, CCND2, CCR7, CD163, CD36, CD40LG, CDC25C, CDH8, CDK1, CDK4, CDK6, CDKN1A, CDKN2A, CES1, CETN1, CETN2, CETP, CFTR, CHDH, CHEK2, CHKA, CHRM1, CHRM2, CHRM3, CHRM4, CHRNA2, CHRNA3, CHRNA7, CHRNB2, CHRNB4, CHUK, CLDN4, CLN3, CNR1, CNR2, CNTNAP4, COL1A2, COL3A1, COLQ, CREB1, CRLF1, CRP, CRYZ, CTCF, CTNNB1, CTSD, CUBN, CXCL10, CXCL11, CXCL2, CXCL8, CYB5R3, CYGB, CYP11A1, CYP17A1, CYP19A1, CYP1A1, CYP1B1, CYP24A1, CYP27A1, CYP27B1, CYP2E1, CYP2R1, CYP3A4, DAB2IP, DAGLA, DAO, DARS1, DCAF5, DCT, DGKA, DGKI, DHFR, DHRS3, DHRS4, DIO1, DLD, DLG4, DMGDH, DMTN, DNAJC3, DNM3, DNMT1, DNMT3A, DNMT3B, DPYD, DRD1, DRD2, DRD3, DRD4, DRD5, DUOX2, E2F1, E2F2, ECE1, EDN1, EDN2, EDNRA, EGFR, EIF6, ELK1, ELOVL4, ENPP1, ENPP3, ENPP6, EPHB2, ERBB2, ERBB3, ERO1B, ESR1, ESR2, ESRRG, F12, F3, FADD, FADS1, FADS2, FAS, FASN, FBP1, FCER1A, FCER1G, FDPS, FDXR, FGF23, FGFR2, FNTA, FOS, FOXL2, FPGS, FXYD1, G6PD, GABRB3, GAMT, GATM, GC, GCDH, GFER, GFI1, GGH, GJA1, GJA5, GLB1, GLRA3, GOT1, GPBAR1, GPER1, GPR143, GPR55, GRIN1, GRIN2A, GRK2, GSK3A, GSR, GSTM1, GSTM2, GUCY1B1, GUK1, HAS2, HELLS, HIF1A, HK2, HMGCR, HMOX1, HSD17B1, HSD3B1, HSD3B2, HSF1, HSPA5, HSPB1, HTR1A, HTR1B, HTR1D, HTR2A, HTR2B, HTR2C, HTR3A, ICAM1, IFNG, IGF1, IGF2, IGFBP3, IKBKB, IL10, IL13, IL1A, IL1B, IL2, IL4, IL4I1, IL6, IMPDH1, IMPDH2, INS, INSR, IRF1, IRX5, ITGB3, IVD, IYD, JAG2, JUN, KANK2, KCNA1, KCNA10, KCNA2, KCNA3, KCNA4, KCNA5, KCNA6, KCNA7, KCNB1, KCNB2, KCNC1, KCNC2, KCNC3, KCND1, KCND2, KCND3, KCNE2, KCNE5, KCNH2, KCNIP2, KCNJ11, KCNK10, KCNK2, KCNK4, KCNMA1, KCNQ1, KDM3A, KL, KRT7, LANCL2, LDLR, LEF1, LEP, LIG4, LRAT, LRRC4B, MAGI2, MAOA, MAOB, MAP2, MAPK1, MAPK3, MAPK8, MC4R, MCL1, MDM2, MED1, MET, MGAM, MGLL, MGMT, MIP, MMAA, MMAB, MMACHC, MMP1, MMP13, MMP2, MMP7, MMP8, MMP9, MMUT, MPL, MPO, MT-ND6, MTNR1A, MTNR1B, MTRR, MTTP, MYC, NAV2, NCF1, NCOA3, NFE2L2, NFIB, NFKB1, NFKBIA, NKX2-1, NKX3-1, NLGN1, NOS1, NOS2, NOS3, NOX1, NPEPPS, NPM1, NPPA, NQO1, NQO2, NR0B1, NR1H4, NR1I2, NR1I3, NR3C1, NR3C2, NRG1, NRXN1, NRXN2, NRXN3, NT5C2, NUDT12, NUF2, OCA2, ODC1, OLR1, OPRK1, OXT, OXTR, P2RX2, P2RX3, PAH, PARP1, PARP4, PAWR, PAX5, PAX7, PAXBP1, PCNA, PCOLCE, PDE4D, PECAM1, PGR, PHKG2, PLA2G4A, PLAT, PLAU, PLB1, PLIN5, PML, PNP, POLA1, POLB, POLD1, POLE, POLG, PON1, POR, PPARA, PPARD, PPARG, PPARGC1B, PPP2CA, PPP2CB, PPP3CA, PRKAB1, PRKCA, PRKCB, PRKDC, PRLR, PRSS12, PSMD3, PTEN, PTGER1, PTGER2, PTGER3, PTGER4, PTGES, PTGES2, PTGS1, PTGS2, RAB3A, RAF1, RAPGEF2, RASA1, RASSF1, RB1, RBP1, RBP3, RDH11, RDH12, RDH13, RDH14, RDH5, RDH8, RELA, RETSAT, RGS2, RLBP1, RNASE1, RNASE2, RNASE4, RNASE8, RNF207, RUNX1T1, RUNX2, RXRA, RYR3, S100G, SCGB1A1, SCN10A, SCN1A, SCN5A, SDHC, SEC14L2, SEC14L3, SEC14L4, SEC61B, SELE, SELP, SERPINB7, SERPINE1, SHANK3, SHH, SHMT1, SIRT1, SIX3, SLC12A1, SLC12A2, SLC12A4, SLC12A5, SLC12A6, SLC12A7, SLC17A7, SLC18A2, SLC26A3, SLC26A6, SLC2A4, SLC34A1, SLC44A4, SLC5A7, SLC6A4, SLC8A1, SLPI, SNAI1, SNAI2, SNTG2, SNW1, SOAT1, SOAT2, SOD1, SOX15, SOX9, SPARC, SPP1, SRD5A1, SREBF1, STAT1, STAT3, STX1A, SUMO1, TACR2, TCAF1, TCAF2, TCF3, TCF7, TCN1, TERT, TF, TFAP2C, TGFB1, TH, THBD, TIMP1, TNF, TNFRSF1B, TOP1, TOP2A, TOP2B, TOX3, TP53, TPH1, TPM1, TPO, TRDMT1, TRIM24, TRPA1, TRPM8, TRPV1, TXNRD1, TYMS, TYR, TYRP1, UCHL1, UCP2, UGT1A1, UHRF1, UHRF2, USP7, VCAM1, VDR, VKORC1, WNT4, WNT5A, XDH, XIAP, ZP3, ZPR1

Column: medi-101-e29829-s003.xlsx-Sheet1-Gene
Genes (294): ABCA1, ABCC1, ABCG2, ACHE, ADAM17, ADH1B, ADH1C, ADIPOQ, ADK, ADORA1, ADORA2A, ADRA1A, ADRA2B, ADRB1, ADRB2, ADRB3, AGRN, AHR, AIFM1, AKT1, ALDH1A2, ALDH2, ALDH7A1, ALOX5, ANKH, APOA2, APOB, APOE, APOH, APP, AR, ASCL1, ASPA, ATP1A1, BAX, BCHE, BCL2, BCL2L1, BIRC5, BRCA1, C1R, C3, CACNA1C, CACNA1D, CACNA1S, CACNA2D1, CACNB2, CALCA, CASP3, CASP8, CASP9, CAT, CAV1, CAV3, CCL2, CCND1, CCR7, CD163, CD36, CD40LG, CDKN2A, CETP, CFTR, CHKA, CHRNA3, CHUK, CLN3, CNR1, COL1A2, COL3A1, COLQ, CREB1, CRP, CTCF, CTNNB1, CTSD, CUBN, CXCL10, CYGB, CYP17A1, CYP19A1, CYP1A1, CYP1B1, CYP24A1, CYP27A1, CYP27B1, CYP2E1, CYP3A4, DHFR, DLD, DLG4, DNMT1, DNMT3A, DPYD, DRD1, DRD2, DUOX2, ECE1, EDN1, EDN2, EDNRA, EGFR, ENPP1, ERBB2, ERBB3, ESR1, ESR2, F12, F3, FADD, FADS1, FADS2, FAS, FGF23, FGFR2, FOS, G6PD, GC, GJA1, GJA5, GLB1, GRIN1, GSK3A, GSR, GSTM1, HIF1A, HMGCR, HMOX1, HSPA5, HSPB1, HTR1A, HTR1B, HTR2A, HTR2B, HTR3A, ICAM1, IFNG, IGF1, IGF2, IGFBP3, IKBKB, IL10, IL13, IL1A, IL1B, IL2, IL4, IL6, INS, INSR, IRF1, ITGB3, JUN, KCNA1, KCNA10, KCNA2, KCNA3, KCNA4, KCNA5, KCNA6, KCNB1, KCNB2, KCNC1, KCNC2, KCNC3, KCND1, KCND2, KCND3, KCNE2, KCNE5, KCNH2, KCNJ11, KCNMA1, KCNQ1, KL, LDLR, LEP, LIG4, MAGI2, MAOA, MAOB, MAP2, MAPK1, MAPK3, MAPK8, MC4R, MDM2, MET, MGAM, MMAB, MMACHC, MMP1, MMP13, MMP2, MMP7, MMP8, MMP9, MPO, MT-ND6, MTRR, MTTP, MYC, NCF1, NFE2L2, NFIB, NFKB1, NFKBIA, NOS1, NOS2, NOS3, NOX1, NPEPPS, NPPA, NQO1, NR1H4, NR3C1, NR3C2, NRG1, NRXN1, ODC1, OLR1, OXT, PAH, PARP1, PCNA, PDE4D, PECAM1, PGR, PHKG2, PLA2G4A, PLAT, PLAU, POLG, PON1, POR, PPARA, PPARD, PPARG, PPP3CA, PRKCA, PRKCB, PTEN, PTGS1, PTGS2, RAF1, RASA1, RB1, RELA, RLBP1, RUNX2, SCGB1A1, SCN1A, SCN5A, SELE, SELP, SERPINE1, SHANK3, SHH, SIRT1, SLC2A4, SLC34A1, SLC6A4, SLC8A1, SLPI, SOAT1, SOD1, SOX9, SPARC, SPP1, SREBF1, STAT1, STAT3, STX1A, TERT, TF, TGFB1, TH, THBD, TIMP1, TNF, TNFRSF1B, TP53, TPH1, TPM1, TPO, TRPV1, TYR, UCP2, UGT1A1, VCAM1, VDR, VKORC1, XDH, XIAP

Column: medi-101-e29829.nxml--Target_name
Caption: on CAD via regulating the following signaling pathways: (1) fluid shear stress and atherosclerosis, (**2**)  Core targets of XTG in the treatment of CADAKT1JUNRELAMAPK8NFKB1EDN1NOS3
Genes (7): AKT1, EDN1, JUN, MAPK8, NFKB1, NOS3, RELA
